Paper: PMC9068925
Source: Rummagene, which extracts columns of genes from supplementary tables. Genes are given as human symbols even where the study used another organism, and not in the table's order.

Column: 41419_2022_Article_4853.nxml--DUB
Caption: overcome many difficulties and have screened many small-molecule compounds, including inhibitors and activators. Table **2**  Other representative inhibitors of DUBsUSP1USP2USP7USP8USP13 and USP10USP11USP14Broad range DUB inhibitorJAMM type IsopeptidaseUSP14 and UCHL5USP20/Ub-Rho
Genes (13): USP11, USP10, UCHL1, USP7, USP4, USP2, OTUB2, USP5, USP1, USP30, USP8, USP13, USP14

Column: 41419_2022_Article_4853.nxml--Target
Genes (6): USP2, USP7, USP8, USP14, USP11, USP1
